Paper: PMC5098556
Gene lists read by software from the paper's tables and supplementary files (Rummagene). Names were converted to human gene symbols, whatever the organism studied; row order is not kept.

Column: v1.xml-Table_2-Specificity
Genes (7): CD2, CD4, CD8A, DPP4, ICAM3, NCR1, SLAMF9
